Paper: PMC5356945
Source: Rummagene, which extracts columns of genes from supplementary tables. Genes are given as human symbols even where the study used another organism, and not in the table's order.

Column: 1348-9585-58-373.nxml--Symbol
Caption: patients with pneumoconiosis versus two cases of healthy control were evaluated. Genes with expression ≥**2**  Differentially expressed inflammation genes associated with pneumoconiosisPneumoconiosis Group (PG)AIM2CASP5CXCL1CXCL2IL6IRF2PTGS2PYDC1IFNB1MOKTNFSF11
Genes (11): PYDC1, CASP5, IRF2, AIM2, PTGS2, IL6, MOK, IFNB1, CXCL1, TNFSF11, CXCL2
